Paper: PMC10283062
Source: Rummagene, which extracts columns of genes from supplementary tables. Genes are given as human symbols even where the study used another organism, and not in the table's order.

Column: thnov13p3480s1.pdf-1-SOX9
Caption: Supplementary figures and table  Click here for additional data file
Genes (12): COL10A1, COL1A1, COL2A1, GAPDH, LATS1, LATS2, MST1, RHOA, ROCK1, ROCK2, RUNX2, STK3
